Paper: PMC11916961
Gene lists read by software from the paper's tables and supplementary files (Rummagene). Names were converted to human gene symbols, whatever the organism studied; row order is not kept.

Column: 12575_2025_Article_273.nxml-Table_1-Exposure
Genes (20): NELL1 RGMA PBLD PPCDC ATRAID TLR3 TNFSF12 BPIFA2 LILRB1 LTB NMNAT1 ANGPT2 CD6 BCR FUT8 CFHR2 MATN3 TNFRSF10C CPQ TNFRSF11A

Column: 12575_2025_Article_273.nxml-Table_2-Exposure
Genes (19): FUT8 BPIFA2 CFHR2 RGMA TNFRSF11A ANGPT2 LILRB1 LTB CD6 TLR3 ATRAID NMNAT1 NELL1 PPCDC PBLD TNFSF12 TNFRSF10C MATN3 CPQ

Column: 12575_2025_Article_273.nxml-Table_3-Exposure
Genes (13): ANGPT2 TNFRSF10C CPQ TLR3 RGMA PPCDC FUT8 LILRB1 TNFSF12 LTB CD6 ATRAID TNFRSF11A

Column: 12575_2025_Article_273.nxml-Table_4-Exposure
Genes (12): TLR3 TNFRSF11A CPQ LILRB1 LTB ANGPT2 RGMA PPCDC TNFSF12 FUT8 TNFRSF10C CD6
